Paper: PMC12830112
Source: Rummagene, which extracts columns of genes from supplementary tables. Genes are given as human symbols even where the study used another organism, and not in the table's order.

Column: BLOODA_ADV-2025-017293-mmc1.pdf-12-Gene
Genes (15): GNB1 GNAS ASXL1 SF3B1 KRAS IDH2 DNMT3A PPM1D ASXL2 JAK2 XK TP53 SRSF2 BRCC3 TET2
